Gene lists read by software from the paper's tables and supplementary files (Rummagene). Names were converted to human gene symbols, whatever the organism studied; row order is not kept.

Genes (8): PRKCD, ICAM1, BCL2, PIK3R2, FASLG, SRCIN1, SRF, PTEN
Column: ijms-21-03598.nxml--miRNA

Paper: PMC7279366
